Paper: PMC11614907
Gene lists read by software from the paper's tables and supplementary files (Rummagene). Names were converted to human gene symbols, whatever the organism studied; row order is not kept.

Column: 42003_2024_7332_MOESM1_ESM.pdf-0-Unnamed_0
Genes (37): RBMXL1, HNRNPH1, RBM41, KHDRBS3, SYNCRIP, RBMS1, RBM5, FUS, SRSF9, PABPN1, KHDRBS2, PPRC1, PCBP2, PSPC1, RBM38, SRSF4, ELAVL2, YBX2, LIN28A, RBM45, SART3, CPEB2, RBMS3, ESRP1, SAMD4A, PTBP1, PABPC4, ENOX2, SRSF12, CPEB3, ZC3H10, FXR2, CELF3, CELF6, FXR1, RBM24, SRSF2
